Paper: PMC4797273
Gene lists read by software from the paper's tables and supplementary files (Rummagene). Names were converted to human gene symbols, whatever the organism studied; row order is not kept.

Column: supp_gkv1281_nar-02445-met-n-2015-File009.xlsx-Supp_Tab_S1-Unnamed_5
Caption: SUPPLEMENTARY DATA
Genes (35): ATF2, ATF3, BATF, BCL3, CEBPB, EBF1, EGR1, ELF1, EP300, ETS1, FOXM1, IRF4, JUND, MEF2A, MEF2C, MTA3, NFATC1, NFIC, PBX3, PML, POU2F2, REST, RUNX3, RXRA, SIX5, SP1, SRF, TAF1, TCF12, TCF3, TF, USF1, USF2, YY1, ZEB1

Column: supp_gkv1281_nar-02445-met-n-2015-File009.xlsx-Supp_Tab_S1-Unnamed_10
Caption: SUPPLEMENTARY DATA
Genes (20): ATF2, ATF3, EGR1, EP300, HDAC2, JUND, NANOG, REST, RXRA, SIX5, SP1, SP2, SP4, TAF1, TAF7, TCF12, TEAD4, TF, USF1, YY1

Column: supp_gkv1281_nar-02445-met-n-2015-File009.xlsx-Supp_Tab_S1-Unnamed_15
Caption: SUPPLEMENTARY DATA
Genes (27): ATF3, BHLHE40, CEBPB, CEBPD, ELF1, EP300, FOXA1, FOXA2, HDAC2, HNF4A, HNF4G, MBD4, MYBL2, NFIC, REST, RXRA, SP1, SP2, SRF, TAF1, TCF12, TEAD4, TF, USF1, YY1, ZBTB33, ZBTB7A

Column: supp_gkv1281_nar-02445-met-n-2015-File009.xlsx-Supp_Tab_S1-Unnamed_20
Caption: SUPPLEMENTARY DATA
Genes (30): ATF3, BCL3, BCLAF1, CBX3, CEBPB, E2F6, EGR1, ELF1, ETS1, HDAC2, MAX, MEF2A, NR2F2, PML, REST, SIX5, SP1, SP2, SRF, STAT5A, TAF1, TAF7, TEAD4, TF, THAP1, TRAT1, USF1, YY1, ZBTB33, ZBTB7A

Column: supp_gkv1281_nar-02445-met-n-2015-File009.xlsx-Supp_Tab_S3A_A549-Table_S3_Prediction_accuracies_of_CTCF-TF_co-occupancy_in_the_A_A549_B_GM12878_C_H1-hESC_D_HepG-2_and_E_K562_cell_lines; supp_gkv1281_nar-02445-met-n-2015-File009.xlsx-Supp_Tab_S3A_A549-Unnamed_19
Caption: SUPPLEMENTARY DATA
Genes (10): ATF3, BCL3, ELF1, EP300, ETS1, REST, SIX5, TCF12, USF1, YY1

Column: supp_gkv1281_nar-02445-met-n-2015-File009.xlsx-Supp_Tab_S3B_GM12878-Table_S3_B_GM12878; supp_gkv1281_nar-02445-met-n-2015-File009.xlsx-Supp_Tab_S3B_GM12878-Unnamed_19
Caption: SUPPLEMENTARY DATA
Genes (37): ATF2, ATF3, BATF, BCL11A, BCL3, CEBPB, EBF1, EGR1, ELF1, EP300, ETS1, FOXM1, IRF4, JUND, MEF2A, MEF2C, MTA3, NFATC1, NFIC, PBX3, PML, POU2F2, REST, RUNX3, RXRA, SIX5, SP1, SRF, STAT5A, TAF1, TCF12, TCF3, USF1, USF2, YY1, ZBTB33, ZEB1

Column: supp_gkv1281_nar-02445-met-n-2015-File009.xlsx-Supp_Tab_S3C_H1-hESC-Supplemental_Table_S3_C_H1-hESC; supp_gkv1281_nar-02445-met-n-2015-File009.xlsx-Supp_Tab_S3C_H1-hESC-Unnamed_19
Caption: SUPPLEMENTARY DATA
Genes (18): ATF2, ATF3, EGR1, EP300, HDAC2, JUND, NANOG, REST, RXRA, SIX5, SP1, SP2, TAF1, TAF7, TCF12, TEAD4, USF1, YY1

Column: supp_gkv1281_nar-02445-met-n-2015-File009.xlsx-Supp_Tab_S3D_HepG-2-Supplemental_Table_S3_D_HepG-2; supp_gkv1281_nar-02445-met-n-2015-File009.xlsx-Supp_Tab_S3D_HepG-2-Unnamed_19
Caption: SUPPLEMENTARY DATA
Genes (26): ATF3, BHLHE40, CEBPB, CEBPD, ELF1, EP300, FOXA1, FOXA2, HDAC2, HNF4A, HNF4G, MBD4, MYBL2, NFIC, REST, RXRA, SP1, SP2, SRF, TAF1, TCF12, TEAD4, USF1, YY1, ZBTB33, ZBTB7A

Column: supp_gkv1281_nar-02445-met-n-2015-File009.xlsx-Supp_Tab_S3E_K562-Supplemental_Table_S3_E_K562; supp_gkv1281_nar-02445-met-n-2015-File009.xlsx-Supp_Tab_S3E_K562-Unnamed_19
Caption: SUPPLEMENTARY DATA
Genes (29): ATF3, BCL3, BCLAF1, CBX3, CEBPB, E2F6, EGR1, ELF1, ETS1, HDAC2, MAX, MEF2A, NR2F2, PML, REST, SIX5, SP1, SP2, SRF, STAT5A, TAF1, TAF7, TEAD4, THAP1, TRAT1, USF1, YY1, ZBTB33, ZBTB7A

Column: supp_gkv1281_nar-02445-met-n-2015-File009.xlsx-Supp_Tab_S4A_A549-Unnamed_7; supp_gkv1281_nar-02445-met-n-2015-File009.xlsx-Supp_Tab_S4A_A549-Unnamed_28
Caption: SUPPLEMENTARY DATA
Genes (12): ATF3, BCL3, ELF1, EP300, ETS1, H2AZ1, REST, SIX5, TCF12, TF, USF1, YY1

Column: supp_gkv1281_nar-02445-met-n-2015-File009.xlsx-Supp_Tab_S4A_A549-Unnamed_14; supp_gkv1281_nar-02445-met-n-2015-File009.xlsx-Supp_Tab_S4A_A549-Unnamed_35
Caption: SUPPLEMENTARY DATA
Genes (11): ATF3, BCL3, ELF1, EP300, ETS1, REST, SIX5, TCF12, TF, USF1, YY1

Column: supp_gkv1281_nar-02445-met-n-2015-File009.xlsx-Supp_Tab_S4A_A549-Unnamed_21
Caption: SUPPLEMENTARY DATA
Genes (12): ATF3, BCL3, ELF1, EP300, ETS1, GC, REST, SIX5, TCF12, TF, USF1, YY1

Column: supp_gkv1281_nar-02445-met-n-2015-File009.xlsx-Supp_Tab_S4B_GM12878-Supplemental_Table_S4_B_GM12878; supp_gkv1281_nar-02445-met-n-2015-File009.xlsx-Supp_Tab_S4B_GM12878-Unnamed_21
Caption: SUPPLEMENTARY DATA
Genes (25): ATF2, ATF3, BCL3, CEBPB, EGR1, ELF1, EP300, ETS1, GC, JUND, MEF2A, NFIC, PML, REST, RXRA, SIX5, SP1, SRF, STAT5A, TAF1, TCF12, TF, USF1, YY1, ZBTB33

Column: supp_gkv1281_nar-02445-met-n-2015-File009.xlsx-Supp_Tab_S4B_GM12878-Unnamed_7; supp_gkv1281_nar-02445-met-n-2015-File009.xlsx-Supp_Tab_S4B_GM12878-Unnamed_28
Caption: SUPPLEMENTARY DATA
Genes (25): ATF2, ATF3, BCL3, CEBPB, EGR1, ELF1, EP300, ETS1, H2AZ1, JUND, MEF2A, NFIC, PML, REST, RXRA, SIX5, SP1, SRF, STAT5A, TAF1, TCF12, TF, USF1, YY1, ZBTB33

Column: supp_gkv1281_nar-02445-met-n-2015-File009.xlsx-Supp_Tab_S4B_GM12878-Unnamed_14; supp_gkv1281_nar-02445-met-n-2015-File009.xlsx-Supp_Tab_S4B_GM12878-Unnamed_35
Caption: SUPPLEMENTARY DATA
Genes (24): ATF2, ATF3, BCL3, CEBPB, EGR1, ELF1, EP300, ETS1, JUND, MEF2A, NFIC, PML, REST, RXRA, SIX5, SP1, SRF, STAT5A, TAF1, TCF12, TF, USF1, YY1, ZBTB33

Column: supp_gkv1281_nar-02445-met-n-2015-File009.xlsx-Supp_Tab_S4C_H1-hESC-Supplemental_Table_S4_C_H1-hESC; supp_gkv1281_nar-02445-met-n-2015-File009.xlsx-Supp_Tab_S4C_H1-hESC-Unnamed_21
Caption: SUPPLEMENTARY DATA
Genes (19): ATF2, ATF3, EGR1, EP300, GC, HDAC2, JUND, REST, RXRA, SIX5, SP1, SP2, TAF1, TAF7, TCF12, TEAD4, TF, USF1, YY1

Column: supp_gkv1281_nar-02445-met-n-2015-File009.xlsx-Supp_Tab_S4C_H1-hESC-Unnamed_7; supp_gkv1281_nar-02445-met-n-2015-File009.xlsx-Supp_Tab_S4C_H1-hESC-Unnamed_28
Caption: SUPPLEMENTARY DATA
Genes (19): ATF2, ATF3, EGR1, EP300, H2AZ1, HDAC2, JUND, REST, RXRA, SIX5, SP1, SP2, TAF1, TAF7, TCF12, TEAD4, TF, USF1, YY1

Column: supp_gkv1281_nar-02445-met-n-2015-File009.xlsx-Supp_Tab_S4C_H1-hESC-Unnamed_14; supp_gkv1281_nar-02445-met-n-2015-File009.xlsx-Supp_Tab_S4C_H1-hESC-Unnamed_35
Caption: SUPPLEMENTARY DATA
Genes (18): ATF2, ATF3, EGR1, EP300, HDAC2, JUND, REST, RXRA, SIX5, SP1, SP2, TAF1, TAF7, TCF12, TEAD4, TF, USF1, YY1

Column: supp_gkv1281_nar-02445-met-n-2015-File009.xlsx-Supp_Tab_S4D_HepG-2-Supplemental_Table_S4_D_HepG-2; supp_gkv1281_nar-02445-met-n-2015-File009.xlsx-Supp_Tab_S4D_HepG-2-Unnamed_21
Caption: SUPPLEMENTARY DATA
Genes (20): ATF3, CEBPB, ELF1, EP300, GC, HDAC2, NFIC, REST, RXRA, SP1, SP2, SRF, TAF1, TCF12, TEAD4, TF, USF1, YY1, ZBTB33, ZBTB7A

Column: supp_gkv1281_nar-02445-met-n-2015-File009.xlsx-Supp_Tab_S4D_HepG-2-Unnamed_7; supp_gkv1281_nar-02445-met-n-2015-File009.xlsx-Supp_Tab_S4D_HepG-2-Unnamed_28
Caption: SUPPLEMENTARY DATA
Genes (20): ATF3, CEBPB, ELF1, EP300, H2AZ1, HDAC2, NFIC, REST, RXRA, SP1, SP2, SRF, TAF1, TCF12, TEAD4, TF, USF1, YY1, ZBTB33, ZBTB7A

Column: supp_gkv1281_nar-02445-met-n-2015-File009.xlsx-Supp_Tab_S4D_HepG-2-Unnamed_14; supp_gkv1281_nar-02445-met-n-2015-File009.xlsx-Supp_Tab_S4D_HepG-2-Unnamed_35
Caption: SUPPLEMENTARY DATA
Genes (19): ATF3, CEBPB, ELF1, EP300, HDAC2, NFIC, REST, RXRA, SP1, SP2, SRF, TAF1, TCF12, TEAD4, TF, USF1, YY1, ZBTB33, ZBTB7A

Column: supp_gkv1281_nar-02445-met-n-2015-File009.xlsx-Supp_Tab_S4E_K562-Supplemental_Table_S4_E_K562; supp_gkv1281_nar-02445-met-n-2015-File009.xlsx-Supp_Tab_S4E_K562-Unnamed_21
Caption: SUPPLEMENTARY DATA
Genes (24): ATF3, BCL3, CEBPB, EGR1, ELF1, ETS1, GC, HDAC2, MEF2A, PML, REST, SIX5, SP1, SP2, SRF, STAT5A, TAF1, TAF7, TEAD4, TF, USF1, YY1, ZBTB33, ZBTB7A

Column: supp_gkv1281_nar-02445-met-n-2015-File009.xlsx-Supp_Tab_S4E_K562-Unnamed_7; supp_gkv1281_nar-02445-met-n-2015-File009.xlsx-Supp_Tab_S4E_K562-Unnamed_28
Caption: SUPPLEMENTARY DATA
Genes (24): ATF3, BCL3, CEBPB, EGR1, ELF1, ETS1, H2AZ1, HDAC2, MEF2A, PML, REST, SIX5, SP1, SP2, SRF, STAT5A, TAF1, TAF7, TEAD4, TF, USF1, YY1, ZBTB33, ZBTB7A

Column: supp_gkv1281_nar-02445-met-n-2015-File009.xlsx-Supp_Tab_S4E_K562-Unnamed_14; supp_gkv1281_nar-02445-met-n-2015-File009.xlsx-Supp_Tab_S4E_K562-Unnamed_35
Caption: SUPPLEMENTARY DATA
Genes (23): ATF3, BCL3, CEBPB, EGR1, ELF1, ETS1, HDAC2, MEF2A, PML, REST, SIX5, SP1, SP2, SRF, STAT5A, TAF1, TAF7, TEAD4, TF, USF1, YY1, ZBTB33, ZBTB7A

Column: supp_gkv1281_nar-02445-met-n-2015-File009.xlsx-Supp_Tab_S5_SP1-TF-Unnamed_19
Caption: SUPPLEMENTARY DATA
Genes (57): ATF2, ATF3, BATF, BCL11A, BCL3, BCLAF1, BHLHE40, CBX3, CEBPB, CEBPD, E2F6, EBF1, EGR1, ELF1, EP300, ETS1, FOXA1, FOXA2, FOXM1, HDAC2, HNF4A, HNF4G, IRF4, JUND, MAX, MBD4, MEF2A, MEF2C, MTA3, MYBL2, NANOG, NFATC1, NFIC, NR2F2, PBX3, PML, POU2F2, REST, RUNX3, RXRA, SIX5, SP2, SRF, STAT5A, TAF1, TAF7, TCF12, TCF3, TEAD4, THAP1, TRAT1, USF1, USF2, YY1, ZBTB33, ZBTB7A, ZEB1

Column: supp_gkv1281_nar-02445-met-n-2015-File009.xlsx-Supp_Tab_S6A_GM12878-Unnamed_6; supp_gkv1281_nar-02445-met-n-2015-File009.xlsx-Supp_Tab_S6A_GM12878-Unnamed_18; supp_gkv1281_nar-02445-met-n-2015-File009.xlsx-Supp_Tab_S6A_GM12878-Unnamed_24
Caption: SUPPLEMENTARY DATA
Genes (23): ATF2, ATF3, BCL3, CEBPB, EGR1, ELF1, EP300, ETS1, JUND, MEF2A, NFIC, PML, REST, RXRA, SIX5, SRF, STAT5A, TAF1, TCF12, TF, USF1, YY1, ZBTB33

Column: supp_gkv1281_nar-02445-met-n-2015-File009.xlsx-Supp_Tab_S6A_GM12878-Unnamed_12; supp_gkv1281_nar-02445-met-n-2015-File009.xlsx-Supp_Tab_S6A_GM12878-Unnamed_30
Caption: SUPPLEMENTARY DATA
Genes (24): ATF2, ATF3, BCL3, CEBPB, EGR1, ELF1, EP300, ETS1, GC, JUND, MEF2A, NFIC, PML, REST, RXRA, SIX5, SRF, STAT5A, TAF1, TCF12, TF, USF1, YY1, ZBTB33

Column: supp_gkv1281_nar-02445-met-n-2015-File009.xlsx-Supp_Tab_S6B_H1-hESC-Supplemental_Table_S6_B_H1-hESC; supp_gkv1281_nar-02445-met-n-2015-File009.xlsx-Supp_Tab_S6B_H1-hESC-Unnamed_6; supp_gkv1281_nar-02445-met-n-2015-File009.xlsx-Supp_Tab_S6B_H1-hESC-Unnamed_18; supp_gkv1281_nar-02445-met-n-2015-File009.xlsx-Supp_Tab_S6B_H1-hESC-Unnamed_24
Caption: SUPPLEMENTARY DATA
Genes (17): ATF2, ATF3, EGR1, EP300, HDAC2, JUND, REST, RXRA, SIX5, SP2, TAF1, TAF7, TCF12, TEAD4, TF, USF1, YY1

Column: supp_gkv1281_nar-02445-met-n-2015-File009.xlsx-Supp_Tab_S6B_H1-hESC-Unnamed_12; supp_gkv1281_nar-02445-met-n-2015-File009.xlsx-Supp_Tab_S6B_H1-hESC-Unnamed_30
Caption: SUPPLEMENTARY DATA
Genes (18): ATF2, ATF3, EGR1, EP300, GC, HDAC2, JUND, REST, RXRA, SIX5, SP2, TAF1, TAF7, TCF12, TEAD4, TF, USF1, YY1

Column: supp_gkv1281_nar-02445-met-n-2015-File009.xlsx-Supp_Tab_S6C_HepG-2-Supplemental_Table_S6_C_HepG-2
Caption: SUPPLEMENTARY DATA
Genes (18): ATF3, CEBPB, ELF1, EP300, HDAC2, NFIC, REST, RXRA, SP2, SRF, TAF1, TCF12, TEAD4, TF, USF1, YY1, ZBTB33, ZBTB7A

Column: supp_gkv1281_nar-02445-met-n-2015-File009.xlsx-Supp_Tab_S6C_HepG-2-Unnamed_6; supp_gkv1281_nar-02445-met-n-2015-File009.xlsx-Supp_Tab_S6C_HepG-2-Unnamed_18; supp_gkv1281_nar-02445-met-n-2015-File009.xlsx-Supp_Tab_S6C_HepG-2-Unnamed_24
Caption: SUPPLEMENTARY DATA
Genes (17): ATF3, CEBPB, ELF1, EP300, HDAC2, NFIC, REST, RXRA, SP2, SRF, TAF1, TCF12, TEAD4, TF, USF1, YY1, ZBTB33

Column: supp_gkv1281_nar-02445-met-n-2015-File009.xlsx-Supp_Tab_S6C_HepG-2-Unnamed_12; supp_gkv1281_nar-02445-met-n-2015-File009.xlsx-Supp_Tab_S6C_HepG-2-Unnamed_30
Caption: SUPPLEMENTARY DATA
Genes (18): ATF3, CEBPB, ELF1, EP300, GC, HDAC2, NFIC, REST, RXRA, SP2, SRF, TAF1, TCF12, TEAD4, TF, USF1, YY1, ZBTB33

Column: supp_gkv1281_nar-02445-met-n-2015-File009.xlsx-Supp_Tab_S6D_K562-Supplemental_Table_S6_D_K562; supp_gkv1281_nar-02445-met-n-2015-File009.xlsx-Supp_Tab_S6D_K562-Unnamed_6; supp_gkv1281_nar-02445-met-n-2015-File009.xlsx-Supp_Tab_S6D_K562-Unnamed_18; supp_gkv1281_nar-02445-met-n-2015-File009.xlsx-Supp_Tab_S6D_K562-Unnamed_24
Caption: SUPPLEMENTARY DATA
Genes (22): ATF3, BCL3, CEBPB, EGR1, ELF1, ETS1, HDAC2, MEF2A, PML, REST, SIX5, SP2, SRF, STAT5A, TAF1, TAF7, TEAD4, TF, USF1, YY1, ZBTB33, ZBTB7A

Column: supp_gkv1281_nar-02445-met-n-2015-File009.xlsx-Supp_Tab_S6D_K562-Unnamed_12; supp_gkv1281_nar-02445-met-n-2015-File009.xlsx-Supp_Tab_S6D_K562-Unnamed_30
Caption: SUPPLEMENTARY DATA
Genes (23): ATF3, BCL3, CEBPB, EGR1, ELF1, ETS1, GC, HDAC2, MEF2A, PML, REST, SIX5, SP2, SRF, STAT5A, TAF1, TAF7, TEAD4, TF, USF1, YY1, ZBTB33, ZBTB7A
